Paper: PMC3470785 (part 15 of 18)
Gene lists read by software from the paper's tables and supplementary files (Rummagene). Names were converted to human gene symbols, whatever the organism studied; row order is not kept.

Column: NIHMS377161-supplement-3.pdf-406-TSSK1
Genes (38): ALDH1A1, ANKRD13A, ARF1, B3GALT2, CFD, CLINT1, CTSC, DEPDC1, DGCR2, DNAAF4, EBI3, EIF2B3, FBLN2, FGF8, GALNT4, GATD3, GPR4, KCNQ1, KRT19, LIMA1, MYCN, NIFK, NUF2, OR8B8, PTPN14, RASL10A, SCGB3A1, SF3B3, SHROOM1, SIGLEC6, SYNCRIP, TMEM42, TMEM80, TP73, TSNAX, UROD, ZIC2, ZNF583

Column: NIHMS377161-supplement-3.pdf-407-NUDT8
Genes (40): C8A, CAPN5, CLEC4G, COL4A3, COQ3, CPNE4, DLX1, ETHE1, GAK, GAS2L3, GSTM2, GYPB, HOXD11, IQCF1, ITPK1, LGTN, LRRC40, LTBP3, MEN1, MMP15, MRPS18A, MTTP, NR5A1, ORMDL2, RNASE8, RUVBL1, SAMD12, SLC13A5, SLC52A2, SLF1, SNAPC3, SRI, SSBP3, TGFB2, TM2D2, TNFRSF12A, TUBGCP5, ZNF135, ZNF264, ZNF576

Column: NIHMS377161-supplement-3.pdf-408-FASTK
Genes (38): ACVR1, ADAMTSL1, AKAP9, AR, CD2, CHMP5, CRABP1, CRNN, CYP4X1, DENND4A, DRP2, FOXD4L1, GLT1D1, H4C5, HIVEP3, INPP1, ITGA5, LRP2, LYSMD2, MGMT, NRXN2, OR1A2, PLD2, PTEN, SAP30, SHC4, SLC25A34, SP4, TAF1B, TBX1, TESMIN, TLX1, TMEM119, TRAPPC3, TRIM2, UBE2G2, VASP, ZNF677

Column: NIHMS377161-supplement-3.pdf-409-HCCA2
Genes (38): ADCY4, ANGPTL4, ATG4C, BTBD8, CACYBP, CASP10, CCDC88A, CIAO3, DHX58, EBNA1BP2, FAM120AOS, FZD3, IL18BP, IMPA1, KLK3, LGALS4, LNPEP, METTL25B, MMP19, MOBP, MTREX, NDUFB6, NEB, NPAS1, NR2F6, PCNX1, PHF10, PIGK, PITPNM3, PPIG, PRKG2, RBPJL, RHOC, TP73, TRPV6, UBE2D3, ZDHHC8, ZNF577

Column: NIHMS377161-supplement-3.pdf-410-NR0B2
Genes (39): ADAM23, ADAM8, ANKRD9, ARHGAP35, ASAH2, BLNK, C1QL1, CCND1, CD84, CDH13, CELF6, CNBD2, DIPK2A, EDIL3, ELAPOR1, ESR2, EYA1, GPC6, HACL2, ITGA5, JAKMIP2, KCNA2, KCNQ1, KRT83, MAGI3, MC1R, MDP1, MFSD2A, MRPS27, MSANTD3, MYT1, NOP53, OXA1L, PHPT1, PPARGC1B, PXN, SORCS3, STAT5A, VSIG4

Column: NIHMS377161-supplement-3.pdf-411-PRDM7
Genes (39): ATP5IF1, BACE1, BRD7, C6orf47, CALCOCO1, CARF, CDK4, CKAP5, COXFA4, DNTTIP2, EDEM1, EXOSC2, FCSK, GMEB1, GNAS, GRAP, HDC, HIBCH, HOXB6, HRK, IFNA1, ILK, KLHL32, KLHL40, KRTAP15-1, LYZL6, MMP16, NDFIP1, NOTCH1, NTN4, OR1F1, PIEZO1, PLA2G2E, TAP1, TMEM50B, TRPM3, TXNDC9, UBALD1, WWC1

Column: NIHMS377161-supplement-3.pdf-412-ACTN2
Genes (37): ADRA2A, ALX3, APOBEC1, ARCN1, CALB2, CCK, CTRB1, CXCL2, CYP3A5, CYSLTR2, DAND5, EGLN1, ELAVL1, ELOVL1, EMG1, FXYD5, GALNT4, GPS1, INTS7, KLC3, MRPL15, ORC2, PPP1R9A, PSMB6, PSMB8, RALGDS, RASSF2, RBMXL3, RCN2, RGS16, SGPP2, SLC67A1, TGFB1, TMEM117, TNFRSF10B, VHL, XDH

Column: NIHMS377161-supplement-3.pdf-413-SYN3
Genes (38): ARL5B, BSN, CAND1, CCDC17, CCDC78, COL14A1, COPRS, CPAP, DLX5, ERCC8, GDF15, HLA-DQB2, HOMER3, HYAL3, ITGA8, KRT86, KTN1, KYAT1, MDN1, MRS2, NDC80, NDUFS5, NR2C1, PCSK5, POLD1, RAB13, RGS9BP, RPL35A, RPP25, RPS6, SMG8, SYK, TEP1, TGOLN2, THAP2, U2AF1L4, UBQLN4, WDHD1

Column: NIHMS377161-supplement-3.pdf-414-OAT
Genes (37): ACSM1, AGXT, ALX4, APC, ATG5, ATP1B1, ATP9B, BTBD1, CANX, CDK5RAP2, CIPC, DCAF4, DMC1, DNAJB8, DNAJC5G, DND1, DUSP1, FKBP2, FRY, HOXC5, IDO2, IFT80, KLHL4, LIMS2, NRM, PKM, PLEKHH2, PRND, RASAL2, SCGN, SERPINA5, SRD5A1, STXBP4, TPH1, TXNL4B, UBA7, ZNF331

Column: NIHMS377161-supplement-3.pdf-415-TBC1D23
Genes (40): BATF2, CAPS, CCND2, CCT6A, CD2AP, CDC42SE1, CHFR, CXCL13, DLG2, ENTPD2, FAF1, FHIT, FKTN, FUS, GLDC, GNL2, GRIA1, GYPE, ITPA, KIF25, LAS1L, METRN, MFGE8, OR2A4, PABPC3, PCGF5, POLR1B, PXN, RABL2A, RIN2, RPL36, RYBP, SCGB2A1, SLC25A15, SLC2A11, STBD1, TM6SF1, TRIM3, TRUB1, ZCCHC9

Column: NIHMS377161-supplement-3.pdf-416-FGFR2
Genes (38): ABCC2, ASAH1, ASAP3, ASB17, ASH1L, BNC1, CDK8, CHMP4C, CLDN2, CNGA2, COG2, CRYGA, CYB561D1, CYGB, DUT, FAM114A2, FBXO28, GHRH, GPN1, H2AC14, HCRTR2, ILRUN, INTS13, KLK9, MRPL19, MSMB, MTERF1, MYO6, NCBP2, NKX2-2, NOLC1, NOX4, RB1, RBM7, RBM8A, SMYD4, VCPIP1, ZNF414

Column: NIHMS377161-supplement-3.pdf-417-SUMO2
Genes (39): AMHR2, APOH, BRAF, CAMK2G, CASP4, CCR7, CDS1, DAPK1, EXOC5, FOXL1, FYN, GLI2, GSN, GUCA2B, HLA-DOB, IER3, IL10, IRF2BP1, KLHDC1, LCK, LCN15, LMBR1L, LRP8, NCALD, NOS1AP, PLAC1, PLD3, POLR1C, POMT2, PTPRB, RAD54L, SLC35C1, STYX, SURF1, TBX19, TGM2, TXNDC15, XPNPEP1, ZNF215

Column: NIHMS377161-supplement-3.pdf-418-GYPC
Genes (39): ADGRG2, ATP6V1F, CCDC32, CCL1, CD8A, CRABP1, EFCAB13, FAM162A, FAM216A, FCHSD2, GGCX, HMGN2, HOOK3, ICMT, IL1R2, IL27, LCP2, MRPL45, MSH2, NCOA5, NFATC3, NGFR, NINJ1, NMD3, PCDHGC5, PPP6R2, PPT1, RCAN2, RGS8, SCRIB, SLC2A2, SORBS3, TINF2, TM2D3, TMEM45A, TRAM1, UTP4, ZNF71, ZNF83

Column: NIHMS377161-supplement-3.pdf-419-RIT1
Genes (37): ALKAL1, ANKRD26, APPBP2, ATF5, BIK, CFAP263, CGB1, COL5A3, DEPP1, DNM2, EDF1, FMC1, GRM5, HEBP2, HS6ST3, IHH, ITGB3, KRT18, MACROH2A2, MLC1, MRPL12, MS4A3, NDUFS2, NSG1, OXR1, PEX11G, RAB2A, RALB, RPS7, SF3B5, STAMBPL1, TECR, TERT, VEGFC, VPS36, XPO7, ZNF263

Column: NIHMS377161-supplement-3.pdf-420-NDNL2
Genes (35): ABCC1, APH1B, ARL6IP1, AVPR2, CA1, CFC1, CHMP2A, CUX2, DDX43, DIPK2B, DIRAS1, DLAT, ENTPD3, EPO, FGF2, HIC1, KCNQ1, KIF4A, KRAS, MAD2L2, MAPRE3, NDUFAF3, PJA2, PPEF1, PRDX3, PSMB6, SCN4B, SHOX2, SIGLEC10, SMPD3, TBX22, TBXT, TRIM10, TYRO3, USP34

Column: NIHMS377161-supplement-3.pdf-421-HOXB1
Genes (36): ACOT7, AP1AR, ATP10A, BARHL2, BCL2L13, BIRC7, CACNG3, CCNB2, ENTPD3, FGF21, HYLS1, ID4, INIP, ISLR, KCTD14, KRT75, LRMDA, MUC1, NEK2, NEK9, NMBR, OLFML3, PTPN5, RBMS3, RDH5, S100A5, SERPINB7, SLC25A3, SNAP29, SPANXC, SPDEF, TOPBP1, TTLL7, UTP23, WFDC3, ZBTB49

Column: NIHMS377161-supplement-3.pdf-422-TNFSF13
Genes (35): ACTG1, ATRN, CEP350, CLDN18, CLDN20, COQ10B, DCAF7, DEFA1, DEFB103A, DRD1, ENO2, ERG, ERGIC1, FCRL4, FGF3, FGFR3, FXR1, GLS, GNA14, GOLGA3, GPNMB, KCTD14, KDR, KLF15, LSMEM2, MAGEB2, PGRMC2, POLRMT, PPIA, RARRES2, RMDN3, SEMA3B, SPTLC3, TNFRSF11B, UBTD1

Column: NIHMS377161-supplement-3.pdf-423-GBA
Genes (37): ABHD12, ABHD12B, AGTRAP, AIRE, ALKBH6, BATF2, CYP7B1, ENPP7, ERMAP, FAM162A, FSHR, HDAC8, MAP4K5, MAT2B, MEST, MRPL1, PLXNA4, POLA2, PPP2R2B, PPT2, RASSF4, RTN4RL2, SHBG, SHLD2, SLC35A1, SLCO3A1, SNX6, SPMIP5, SPPL3, STUB1, SYNC, THAP7, TRIM9, UBFD1, WDR4, ZNF212, ZNF571

Column: NIHMS377161-supplement-3.pdf-424-SPCS2
Genes (36): AGMAT, ARID1A, CDC34, CEBPB, CHFR, DDX17, ENTPD8, ERCC1, FAM76A, FBL, FCN1, FRMPD4, GLYCTK, H2AC17, IFNGR2, JUND, JUP, MISP, MPC1, MS4A10, MT1B, MVD, NEDD8, NELL1, PGC, POLR3F, PRDX6, PRLR, PTF1A, RPL19, RPL28, RRAS, SUPT5H, TRMT13, UBLCP1, YTHDF1

Column: NIHMS377161-supplement-3.pdf-425-SH3GL2
Genes (37): AGER, ATP9A, CD1D, CHCHD6, CLSPN, CP, DLK1, DOC2A, DUSP1, EIF4EBP3, ERC1, FLRT2, GNAS, KCNIP3, KRT1, LGALS3, MAP2K7, MIPEP, MSRB2, OVOL2, PARK7, POGLUT1, PPFIA3, PPP6R3, RNPEPL1, RRP15, SIRPD, SLC29A2, SLC37A1, SNX2, SPHK1, SQOR, STYXL1, TAF11, TMTC2, U2AF1, VSNL1

Column: NIHMS377161-supplement-3.pdf-426-MYO7A
Genes (36): ADAMTS10, BCO1, CASR, CAV1, CBLB, CHML, CLEC2B, CLEC9A, COX15, DCLK1, DNAJC27, DNMT1, EBAG9, FCMR, FERMT2, FUT3, GDF9, HLA-E, HNRNPM, KIAA0753, KIF12, MAGEC3, MAPK10, NCF1, NRG1, PIP4P1, PPP2R1B, SGK2, STAC2, TCTN2, TMEM184C, TMEM67, TUSC2, VXN, ZCCHC24, ZNF625

Column: NIHMS377161-supplement-3.pdf-427-KIAA1244
Genes (36): AK7, ARHGAP21, C2CD2L, C9orf78, CCDC171, CHFR, CNOT7, CRYBB2, DAB2, DDR2, DNMT3B, EPAS1, ERAP1, FOXL2, GAL3ST4, GNB4, GPR176, GSTK1, GTF2A1, GTF3C2, HAVCR2, IL10RB, KRTAP19-6, LOC102724197, METAP1, MSLN, NOTCH3, NT5E, NUP88, PADI1, PPP1R1A, PTEN, S1PR4, TSPAN16, ZFHX3, ZMYM4

Column: NIHMS377161-supplement-3.pdf-428-IKIP
Genes (39): ABCF2, AJAP1, AJUBA, AMTN, BMPER, BOLL, CBX4, CENPB, CHST5, EIF1, FBH1, FLOT2, GJB1, GLI3, GPER1, GTF2A2, HLA-B, IQSEC1, KISS1, LCE4A, LMBR1, LTF, MAPK7, NEUROD4, NFAM1, PIK3R3, PLEKHF1, POLR2F, PPP1R26, PRSS23, PTER, RAB8B, RASSF5, RPL6, SIRT7, SLC2A10, TAS2R5, WDR45, ZNF417

Column: NIHMS377161-supplement-3.pdf-429-AP1S3
Genes (40): AGAP2, ASIC4, ATP5F1B, BCL2, BLVRA, C3, CCND2, DGKQ, ECT2, EDC4, EFNA3, EFS, EHD1, EOLA1, FAM32A, FLAD1, FNDC8, GPN2, HAX1, HIKESHI, HNRNPAB, KCNQ1, MEPCE, MICALL1, NCKAP1L, P4HB, PISD, PREB, RRAGC, SLC14A1, SP140, SSTR4, SYCE1, TMEM126B, TMEM184B, TRMT112, VIPAS39, ZNF134, ZNF175, ZRANB1

Column: NIHMS377161-supplement-3.pdf-430-ZYG11BL
Genes (38): ADCY3, ADRB3, ALKBH8, AP1S2, CD200R1, CD44, CDH1, CDK17, CFP, EFHC1, FOS, FOXS1, GAD2, H2AC25, H4C13, HECW1, HMGN4, HS3ST3B1, MAPT, MS4A5, NAB2, NLRC5, PARP1, PIAS4, PLEK2, PSG6, RBM14, RS1, SLC2A4, ST13, SYF2, TCERG1, TIMM8B, TMEM9B, TSPAN32, UPB1, ZIM2, ZNF48

Column: NIHMS377161-supplement-3.pdf-431-GALNACT-2
Genes (39): A4GNT, B3GNT5, BMP8A, CD300C, CEP20, DCAF4L2, DDIT3, DGAT2L6, DIAPH2, DYDC1, EWSR1, FXYD7, GEMIN7, KANK1, KCNK10, KLK3, KRT4, L3MBTL4, LEO1, MGMT, MTHFD2, NDRG3, NDUFS7, NKX2-8, OPTC, PDK1, PRDM4, PTGES, R3HDML, SKIC2, STX7, SYCE1, SYCP1, TCN2, TOM1L1, TPM2, UROC1, YPEL5, ZNF532

Column: NIHMS377161-supplement-3.pdf-432-UBL5
Genes (38): ACHE, BNIP1, CASP6, CDC42EP3, CDH3, CDKN1C, CHIT1, DMRTB1, EIF2S2, G0S2, GPKOW, H2AC6, H2AZ1, H3C12, HBQ1, IGSF9, INAVA, IPO9, LMAN1, LPCAT1, LTA, NABP2, NBN, NPM3, NSRP1, OPHN1, PDHA2, PEX11A, QTMAN, RFX1, RHOG, S100A13, SLC38A1, SLC66A2, TIPE2, TLNRD1, TMEM204, WWP1

Column: NIHMS377161-supplement-3.pdf-433-GK2
Genes (37): ATP6V1G1, BRPF1, BYSL, CD180, CFB, CLPP, DAZAP1, DDX21, DHFR2, DHPS, GBP5, GOLPH3, GRB7, HSPBP1, IER2, IPO13, IRX3, ITGA2B, JMY, LCLAT1, LCP1, MPP7, MTFR2, NPC1L1, ODF1, PARM1, PDX1, PREX2, RDH14, SLC12A3, SLC25A26, SMARCA4, SNRPB, TAMM41, VAPB, ZFP37, ZNF511

Column: NIHMS377161-supplement-3.pdf-434-C12orf62
Genes (39): ARNT2, ATP10A, BMPR1A, C4BPA, CAB39L, CAMSAP1, CBX1, CFLAR, CSRP1, CTF1, CYP11A1, DLG5, FANCE, FKBP9, GATA4, GPR162, HSPBP1, KEL, KRTAP10-8, MAPKAPK3, NKD1, NPTX1, P2RY13, PHOX2B, POU3F1, PSKH2, PWWP2B, RAB11FIP2, RAC3, RBP2, RNF17, SLC37A4, SNRPD1, SPINK5, SPOCD1, TF, UBA1, ZMYM4, ZNF688

Column: NIHMS377161-supplement-3.pdf-435-HERPUD1
Genes (38): ACER3, ALKBH3, AZU1, C1orf122, CALM3, CALR3, CRIP2, DYNLT5, ELL, ENO3, EVL, FBP1, GDAP1L1, GNGT2, GPX3, GPX4, HSD11B1L, INTS10, JADE3, KCNC3, KCNK9, KCNQ1, LRIT1, MCAT, MTCH2, MTNR1B, NEUROG1, OSBPL8, PDS5A, PSD2, PTPN3, SEC11C, SLC44A2, SNW1, TAAR5, UMOD, UTP3, VNN2

Column: NIHMS377161-supplement-3.pdf-436-ZNF304
Genes (38): ACAA1, ADGRL2, APRT, ARFGAP2, CCND2, CCNT2, CENPN, CNTN2, ENPEP, FLI1, IL18R1, IL2, IQGAP1, ITGB8, ITIH4, MRPL40, MT2A, MYH11, NDST3, NIPSNAP3B, NOP58, NRCAM, NTN1, PCGF6, PDE4C, PLAAT1, PLEKHG2, PPM1A, RBBP7, RNF6, RRAGA, SEPHS1, SHC1, SLC30A6, TSPYL2, UNKL, UQCRB, VTI1A

Column: NIHMS377161-supplement-3.pdf-437-GLUL
Genes (37): ABI1, AKAP11, CHFR, CLCN1, CYP2S1, E2F4, FNDC4, GSTM1, GTF3A, HAMP, IDH2, KCNK7, LAMTOR2, LGI4, LOXHD1, NACA2, NDUFV2, NIPA2, NPDC1, P2RX4, PALLD, PGAM5, PGLYRP2, PLAGL1, PPFIA1, PROKR2, PROSER1, PSMD10, RELN, SETDB1, SMYD5, TNFRSF8, VDAC3, XAGE3, ZBTB26, ZNF281, ZNF625

Column: NIHMS377161-supplement-3.pdf-438-INSIG1
Genes (34): ACOXL, ADRA1A, ANGEL2, ARNT, CEL, CST11, CTNNBL1, DUSP1, FAM78A, GEM, GLRX3, GPR157, H3C12, HOXA11, IFI44L, IGSF21, ITGA10, MKI67, MRPL41, NENF, NT5E, PHPT1, PRDM1, PSMB2, RBP3, RFXANK, SH3GL2, SLC49A3, SLN, SMARCB1, SULT1C2, TCIM, WDR37, WDR76

Column: NIHMS377161-supplement-3.pdf-439-SBEM
Genes (35): ABCF1, ADA2, CACNA1A, CFAP418, COPA, COQ10B, CTNND1, DUS2, EDNRB, FEN1, GABRA3, GABRB1, GNRHR, ICMT, IFNL3, IGSF6, IL3, LRRC37A, LRRC59, LRRC75A, MAGED1, MARK2, PARS2, PCNX1, PPME1, PRR11, R3HDM4, RAB31, RAB5C, RPUSD2, RWDD2B, SLC22A12, SLC25A18, SLC35E2B, SRSF7

Column: NIHMS377161-supplement-3.pdf-440-SENP5
Genes (38): AOC2, BCAR3, CEP70, CFAP410, CLIC6, DDAH2, DHX40, DIDO1, DUSP4, EEF2, EEF2KMT, EPHA3, FMO3, GADL1, GARIN2, GPX4, HS3ST1, IFI27L2, INPP5J, KAT2B, LURAP1L, MASP2, MRPS21, MYLK2, NLRP2, NUP133, PBLD, PSMD10, RABEP1, SAXO1, SCML1, SEC61A1, TBCE, TMEM50B, TP53INP1, ULBP3, UTP6, ZMYND15

Column: NIHMS377161-supplement-3.pdf-441-MTRF1L
Genes (39): ARID3A, ATP8B1, BRAP, COLEC11, CRK, DNHD1, DUSP6, EMC7, GBGT1, HNRNPC, KAT7, KMO, LDLRAD4, LPIN2, MANEAL, MATN1, MEX3C, NAA35, NDRG2, PDCD1, PDE8B, PGM2, RFX2, RHPN2, SASH3, SEC23A, SET, SLAMF8, SLCO1C1, SYCP1, TCTA, TEDC1, THBS4, THEM5, TPPP3, TRPM1, UGT1A10, ULK1, ZNF593

Column: NIHMS377161-supplement-3.pdf-442-STAT3
Genes (40): APC2, ATG4A, CABP2, CDADC1, CDC7, CFLAR, GATA4, GNG7, GNPTG, GREM1, IKZF1, JAK3, LRP6, MDM4, MED17, MMP3, NCOA1, NOL4, NPL, PIP4K2B, PIWIL2, PKD1, PLA2G1B, PSMD8, PYGL, RBBP4, RBM14, RGS12, RORC, SDR16C5, SERPINB13, SERPINI1, SGCE, TIGAR, TMEM121B, UBE2N, USPL1, ZNF114, ZNF140, ZNF445

Column: NIHMS377161-supplement-3.pdf-443-SIAHBP1
Genes (39): ARL3, BSDC1, CARNMT1, CEP170, CIRBP, CSDC2, CTTN, CUL7, CYRIB, DES, E2F3, EPB41, EPHB1, ESAM, HPGD, HTRA2, IL18RAP, KCNQ3, KIF6, KRT84, MEST, MRPL48, MYH3, MYL5, MYOZ1, NDUFB6, NEBL, NMT2, OPN1SW, PDAP1, PEA15, RIBC2, RING1, RMC1, SPHK2, ST3GAL6, TMEM200A, TNFRSF13B, ZNF668

Column: NIHMS377161-supplement-3.pdf-444-GADD45GIP1
Genes (35): ATP8A2, BPIFB6, BTD, CLEC4F, CPNE5, CRAT, CYSLTR2, DNAJA2, EMC3, EXTL1, FBXW8, GABRG2, GUSB, HS3ST3A1, HTR3E, IGF2BP2, IL33, KIR2DL1, KLF17, MRTO4, NEDD9, NYX, PARP6, PDZD4, REPS1, RITA1, RNF138, RPL13A, RSAD2, RUNX3, SMC6, TAF5L, TFG, TMEFF2, TRABD

Column: NIHMS377161-supplement-3.pdf-445-DEFB32
Genes (37): ABCD1, ALK, BAIAP3, BIVM, CACNB4, CALHM2, CDK11A, CLC, CYB5R1, DGCR8, ELAVL4, ELP3, FOXK2, FUS, HTR3C, JRK, KCNJ15, KHDRBS2, MARK3, MLLT3, MYB, NEFM, NHS, NMUR1, PDK3, PTK6, RAC2, RNASET2, RPS2, SCAMP1, SERBP1, SIAE, SLC39A8, WFDC12, ZNF385D, ZNF569, ZNF706

Column: NIHMS377161-supplement-3.pdf-446-U1SNRNPBP
Genes (38): ABHD14A, BFAR, CARD11, CAV1, COPB2, COQ7, CRLS1, CXCL8, EIF2B5, GDA, HAUS1, INPP5E, KBTBD8, KIF5B, LAMP2, LARS2, MAT1A, MBD4, MEF2C, MLH1, ORC5, PIGK, PLEKHF2, POMZP3, RAB3GAP1, SEC14L3, SENP7, SLC10A2, SNX21, ST13, STEAP1, TEX2, TIMM8A, TINF2, TNNT2, TNS1, USP48, ZDHHC6

Column: NIHMS377161-supplement-3.pdf-447-NPPC
Genes (37): ABTB1, BBS1, CACNA1G, CCDC14, CCDC174, DSC1, EIF4EBP1, GLRB, GSK3A, GTF2E2, GZMM, IL32, LYVE1, MCCC2, MGAT4C, MIXL1, MRPL33, MS4A7, NARS2, OS9, PADI4, PAOX, PHF21A, PIGU, PPP4R3B, PRSS22, PTGS2, RAF1, SF3A3, SLC16A3, THRSP, VIPR2, VPS4A, WRNIP1, ZAR1, ZNF677, ZNF79

Column: NIHMS377161-supplement-3.pdf-448-CXorf38
Genes (36): ALPG, AMDHD1, AMOT, ARB2A, BORCS5, CAVIN3, CCDC178, CCT3, DMP1, DPH6, DYDC1, ELOVL3, EVX1, FAM177A1, FGF22, GGT5, HDAC2, KRAS, MAN1A2, MGAT3, MON1B, MPZL2, MRPS33, NRP2, PTPN7, SETDB2, SMIM29, SNX6, TMED6, TMT1A, TPPP2, TUBB2A, VDAC3, ZFP1, ZMAT3, ZNF703

Column: NIHMS377161-supplement-3.pdf-449-CLEC14A
Genes (36): ABL2, AKR1B1, ATP11C, B3GAT2, BLOC1S4, CA5B, CACNB2, CYP27B1, EHF, EPB42, EPHA5, FMC1, FRMPD1, FZD4, HSPA1L, INTS15, ITGB6, KITLG, MYH2, NNAT, NT5C3B, PDK3, PROK1, PTCH1, RALGPS1, RPRM, SLC35A5, SPATA25, STAM, TYMS, ULBP3, WDR20, YKT6, ZDHHC11, ZNF485, ZNF77

Column: NIHMS377161-supplement-3.pdf-450-FZD9
Genes (36): ARG2, ATAD5, ATM, BAMBI, CACNA1G, CCDC22, CDC26, CHN1, CITED1, CLEC5A, COX7B, DEFB119, FOXM1, GOLGA5, ITGB3BP, LMX1B, MAP4K5, MAPK4, MARVELD3, MFNG, MSRA, NAPB, NPY5R, PLAGL2, POU4F3, PTAFR, RB1, SEMA3E, SLC13A3, SPATA19, TPD52, TRPC3, TTL, VPREB1, WDR17, ZNF70

Column: NIHMS377161-supplement-3.pdf-451-NALP10
Genes (37): ANKRD30A, ANKRD40CL, ANLN, APBA1, CA13, CD36, CDH20, CIMAP1D, COL1A2, CPSF1, DECR1, DOCK3, FADS3, FBXO16, FUNDC1, GFM2, IGSF10, KIF17, LRP10, LYPD2, MGMT, MRPS23, NOVA1, OLFML2A, PLP2, RABGAP1L, RBM12, RPL36A, SCAMP2, SNURF, TCP11L1, TNFRSF17, TPD52L2, TTLL4, VASH1, ZDHHC5, ZNF296

Column: NIHMS377161-supplement-3.pdf-452-STX1A
Genes (38): ACKR1, ALX4, BCORL1, C1QTNF4, CABP5, CD72, CTIF, DDHD1, DISC1, ESRP1, FABP7, FBXW5, FUCA2, KLHDC7B, MNT, MSTO1, MYOD1, NDN, PHB1, PLP1, PRSS3, RCL1, RPL23, RREB1, SELENBP1, SLC16A11, SLC22A16, SLC38A6, SLC9D1, SULT1A1, TAS1R2, TBX4, TMEM268, TRIM26, UIMC1, ZC3H3, ZNF346, ZWINT

Column: NIHMS377161-supplement-3.pdf-453-CENTB5
Genes (35): AGO4, ARHGEF12, ATAD2, CCDC177, CDADC1, CHAT, CREB1, DCC, DYNC1LI1, GFPT2, GFRAL, GNAZ, GPT2, INMT, KCNC2, LAMTOR3, MATCAP2, MED7, MPZL1, MRPS10, NDN, PI4KB, PTPRN2, PYGB, RAB3IL1, RBM26, SERGEF, SHD, SLCO2B1, SMARCD1, TBC1D5, TMEM138, WDR76, ZNF562, ZNF639

Column: NIHMS377161-supplement-3.pdf-454-LASS2
Genes (38): ACVR1C, ARHGAP45, BLOC1S2, CEBPZ, CFAP20, CNOT8, CRH, CXCL12, DDRGK1, EVL, FGF5, GNAS, HK2, HMGCS1, ITLN2, KIF5A, LIN28A, MOV10L1, NDUFB5, P3H2, PDCD2, PLA2G7, PLGLB2, PLPP7, PPP3R1, RFC5, RGS16, RPAP1, RRM2, SLC15A2, SMS, SNRPF, SSX5, TNK1, WDR72, ZGPAT, ZNF512, ZXDA

Column: NIHMS377161-supplement-3.pdf-455-MAFF
Genes (39): ABCB4, ARHGEF19, ATP5PO, BANP, CA3, CD44, CSTF2T, DCAF12, DDX27, EIF4ENIF1, FBN1, FES, FUBP1, GEMIN6, GLMP, GPC2, HMGB3, KDELR1, LENG8, LTB, MAP3K7, MFAP2, MLLT11, MYNN, NME4, OTUB2, PEG3, PIM2, PLOD3, PTP4A3, RRM1, SEC61A2, SERPINB9, SLC67A1, STOM, TLE4, TMED10, TWF2, ZNF536

Column: NIHMS377161-supplement-3.pdf-456-TNNT2
Genes (35): ACKR3, ADA, AMHR2, ARHGAP11A, BABAM2, CALML3, CDK19, CMTM4, CSTF2, DTNBP1, EGFL8, FSTL5, GTF3C6, H2BC15, HOXD3, KIF16B, LIPA, MKNK2, NDUFAF1, NFATC3, NFXL1, PHOX2A, PSME3, SCT, SRPX2, SSH2, SUCLA2, SURF6, TFF1, TNFAIP1, TWF1, ZMYM5, ZNF224, ZNF230, ZNF639

Column: NIHMS377161-supplement-3.pdf-457-FKBP2
Genes (38): ACMSD, ARAP1, ARMCX1, ATF7, ATP6AP1, BOC, C1QTNF3, CA4, CH25H, COMMD2, DENND10, DGKZ, EDEM3, FKBP4, GPR160, GUCY2C, HCFC2, HNRNPLL, HOXD4, IFT88, MCEE, MCEMP1, NUTM1, PAFAH1B3, RELA, RHEBL1, RHOJ, SCNN1A, SPART, SPRR2A, ST3GAL5, TBC1D13, TNS1, TRIM23, TSLIG1, UBE3A, USP51, ZC3H15

Column: NIHMS377161-supplement-3.pdf-458-BCL6
Genes (36): AK9, ALOX5, CENATAC, CTSB, CXCL16, CYB561D2, DCC, DNAJB2, DNAJC18, DYRK1A, EIF3M, FABP5, FLII, FOSL1, FOXE3, G6PD, GNG12, GRIN3A, HTATIP2, LDHAL6B, MAGEA2B, MMP19, NDUFA9, NDUFAF1, OTOS, OTUD5, PNPT1, PRAMEF2, RUNX3, SATB1, SEPSECS, SLC9A7, SPRR1B, SUPT16H, TOR1AIP1, ZNF514

Column: NIHMS377161-supplement-3.pdf-459-PCDH7
Genes (38): ADGRF4, ANAPC13, ATP2A2, BAG3, C1orf87, CA12, CFAP107, COPS7A, DCC, DLX5, DYRK1B, GPX3, HABP2, HMGN1, KIF13B, KRT38, KRTAP26-1, MAGEH1, MSTN, NR2E3, NUFIP1, PCSK4, PCYOX1, PNRC2, POLL, PRELID1, PRKD2, RHOT2, RNF19B, SLC11A1, SOD1, SOWAHA, SUMF1, TNNI3, TYK2, UNC5B, ZNF551, ZWILCH

Column: NIHMS377161-supplement-3.pdf-460-FGB
Genes (39): ADAMTS5, AIRE, ALDH4A1, CFC1, CHRNB1, CMPK1, DNPH1, GCSAML, GLE1, HMGCL, HOXB6, KAT5, KRT25, LHX2, LIMS3, MAEL, MAFK, MAP2K3, MBD3L1, NDUFA11, NRBP1, OTUD6B, P3H3, PARVB, PCDHAC1, PDPN, PELO, PHF3, PKHD1, PXMP2, RABGEF1, RANBP6, SLAMF1, SYNGR2, TFDP1, USP4, ZC3H12A, ZSCAN18, ZSCAN25

Column: NIHMS377161-supplement-3.pdf-461-MIPOL1
Genes (38): A4GNT, ACYP2, AK7, ARHGAP45, ASCL3, BCAS1, CASQ2, COL8A2, DCUN1D5, EMC1, EMILIN3, H3-3A, H3C10, IL17RD, ILKAP, LSM12, LY9, MDK, MTSS1, MYO16, P2RY11, PDE6A, RAB11FIP5, RHOXF1, RPL10, SIRPA, SLAMF9, SLC35F2, SLC6A9, SPTSSB, SSTR2, STAG1, STARD6, TMEM45B, USP15, XBP1, XPC, ZCRB1

Column: NIHMS377161-supplement-3.pdf-462-BNC1
Genes (37): ABL1, CAVIN3, CDKN2B, CLASP2, CLDN12, CNBP, CYP24A1, DRC9, EGLN1, ELP6, FAM53C, FGF14, FOXE3, GTSE1, KLK6, KRT77, LBP, LEPROTL1, MGAM, MYBPH, NPEPPS, NUP35, OAF, PLIN3, PRR15L, RAB32, RABGGTA, RBM4B, RPL26, SHMT1, SIGLEC12, SLC7A7, SLIT2, TBC1D19, TMCO1, TULP2, ZHX1

Column: NIHMS377161-supplement-3.pdf-463-GLIS3
Genes (38): ARL2, ATP5IF1, AVPR1B, CATSPERG, CD14, CNGA1, CXCL14, DPPA2, EPHA1, F2RL3, FAM216A, FUT2, HIC1, HOXD1, IGFBP5, KATNBL1, KPNA4, MKLN1, MRPL37, POU2F1, PRRG4, RPL23A, RUNX1T1, SERF2, SFMBT1, SLC28A3, SMPX, SOCS2, SYT3, TIMD4, TMEM147, TOPORS, TREML2, TSACC, UPRT, VEZF1, ZNF300, ZNF441

Column: NIHMS377161-supplement-3.pdf-464-CNIH2
Genes (35): APOH, ARMCX2, ASNSD1, ATOSB, CCDC174, CCND1, CDH3, CHFR, COL8A2, CTSA, DEFB1, DEPDC1B, FHIT, HDAC4, HNRNPA2B1, HS3ST2, IGF2BP3, KCNJ2, MYLIP, NME3, P3H1, POLD1, POLR1B, PRUNE2, RALBP1, RBPJ, RPL31, SERPINA4, SOX21, STAC, TLR2, TMC8, TMEM165, TMEM183A, UGP2

Column: NIHMS377161-supplement-3.pdf-465-C14orf132
Genes (37): ADRB2, AKR1C3, B3GNT6, BCAR1, BIRC6, BRCA1, CEP72, CLMP, COPS8, CPNE3, DIRAS3, EPS8, FCGBP, FHIP1B, GOSR1, GPR156, HAVCR2, IGSF9, LGALS3, LRPAP1, NAT10, NEO1, NFKBIE, OBSCN, PEG10, PEG3, PKN1, PLA2G15, PTPRU, RPL32, SGK3, SPP2, SVBP, TBC1D17, WWP2, YWHAQ, ZP2

Column: NIHMS377161-supplement-3.pdf-466-TRAF3IP2
Genes (40): ADSL, AGT, ARIH1, AVPI1, CACFD1, CD93, CDKN2B, CHMP6, CKM, CMKLR2, DCAF11, ELMO1, ERP29, FBXL5, FOXS1, GFUS, JUNB, KDF1, KLK8, LRRC47, MDH1, NBL1, NOP53, NSFL1C, OLFML2B, PIR, PLPBP, PPM1E, PTGS2, RAB3C, SKP2, SRSF2, SULT2A1, TAS2R10, TGIF2LX, TRIM45, UHRF1, WDR13, WRAP73, ZNF395

Column: NIHMS377161-supplement-3.pdf-467-RABIF
Genes (38): ALDH1A3, ALDH2, APAF1, ARID3B, B3GNT8, CAPN3, CORO7, CTHRC1, DAAM1, DNAJC3, EIF3K, FAM151B, FCF1, GATA4, GMPR, GPC5, GTF3C3, HSPA1B, JADE3, KLF13, MAPK11, MOB3B, MYH3, MYOF, NQO1, NRG1, PALM2AKAP2, PDGFB, PSMD2, RRAGD, SFRP4, SIRT1, SLC1A7, SNAP47, SRGAP1, SSH3, TPT1, WDR83OS

Column: NIHMS377161-supplement-3.pdf-468-XPO7
Genes (38): ALDH1A3, ANG, ANKRD30A, AQP5, ASIC4, CLCN5, CREG1, CSMD2, CSRP3, DCST1, DCTN2, FAM53B, FANCA, FOXI1, GSC, MARCKS, MC3R, NOP14, PCOLCE2, PHACTR2, PIGP, PPP1R9A, PYCR1, RAB5IF, RAD51C, RERG, RPE, SLC25A2, SNF8, TACC3, TAF13, TAP2, TNPO1, TRIM3, UBE2C, UXT, ZNF267, ZSCAN26

Column: NIHMS377161-supplement-3.pdf-469-OTUB1
Genes (38): APCDD1, ATP1A4, BCAS2, BHLHE41, CA9, CPA6, CSTF3, DEFB123, DNAJC18, DOCK8, ERBB3, GP2, HAS2, HLA-DRA, HNRNPM, KCNH3, KIAA0232, KRT83, MBD4, MOCOS, PAPOLG, PARL, PHOSPHO1, PLAC8, RB1, RCAN1, REEP5, RPS6KA1, SART1, SCUBE2, SIRPA, SIT1, SLC29A3, SLC67A1, SOX10, TCEA2, ZNF354B, ZNF671

Column: NIHMS377161-supplement-3.pdf-470-LILRB2
Genes (34): AOC2, BTC, CACHD1, CLASRP, DEFA4, EREG, FAU, FOXE1, GCNT4, GPR162, IL27RA, INSL4, KRTAP6-2, MAPRE3, MEX3B, MSANTD3, MTX2, OSBPL1A, PADI2, PAG1, PPP1R2, PRUNE2, RB1, SLC10A4, SLC25A32, SLC28A2, SLC44A1, SLC60A2, SMPD3, SPAM1, ST13, TAF7, TMC2, USF2

Column: NIHMS377161-supplement-3.pdf-471-UBE2H
Genes (39): ALX4, ANKRD13C, APBB1, APOA1, ASPM, ATP10A, AVPR2, AZIN1, CENPE, CERCAM, COMMD2, EAF1, EGR2, ELAVL1, GRIA4, GUSB, HOXD13, KLK10, MPL, MRO, MRPL53, MTO1, NDUFS3, PATE1, PAX3, PEG3, PFKFB4, PPID, PRDM2, PRSS22, RIMS4, SCN9A, SLC7A6OS, STIP1, SUPT20H, TRIP4, TUSC3, UROS, ZFAND2B

Column: NIHMS377161-supplement-3.pdf-472-EMX2
Genes (36): ANO7, C12orf43, CDH13, COL4A2, CRNN, CRYAA, DDA1, ERV3-1, GNB5, GPR174, GTF3C2, INSR, LRRC42, MMRN2, MOG, NUDT2, PDE6A, PNOC, POU2F3, RBBP9, RBFOX1, RILP, RNASEH2C, RPS19, SFMBT1, SHC4, TLR10, TSC1, TXNIP, UBE2R2, UGT2A1, UPK3B, USP39, WSB1, ZNF449, ZSCAN21

Column: NIHMS377161-supplement-3.pdf-473-MRPL19
Genes (37): ABHD12, ADSS1, ANAPC5, COL5A3, DNAJA1, DNASE1L1, ELSPBP1, FEZ1, FIP1L1, GPR146, GRIN1, H2AC4, HCRTR1, IL21R, IQCH, KIF1C, MAT1A, NKAP, P2RX4, PI4K2B, POLR3GL, PRSS41, PTPRO, RB1, RNF152, RRAD, RRH, SIKE1, SLC24A5, SLC38A5, SLC6A18, SNX24, SPINK7, TEX15, TFAP2D, TMEM100, WIF1

Column: NIHMS377161-supplement-3.pdf-474-WARS
Genes (39): ABCC6, ARID1B, AZGP1, CCDC77, CDH9, COL15A1, COLEC12, ELOVL4, ELP2, FASTKD4, FBRS, FCGR1A, H2AC16, H2AC17, MAOA, MSMO1, NUSAP1, POLRMT, PPDPF, PRDM1, PROCA1, RASSF5, RB1, SIX6, SLC30A3, SLC6A7, SPARCL1, SULT1A3, TEAD1, TET1, TOB2, TRDN, UBA6, UBR2, UHMK1, VSTM2L, WASHC5, ZNF512, ZNF587

Column: NIHMS377161-supplement-3.pdf-475-CXCL16
Genes (40): ABHD4, ACTG1, ALDH1A3, ASH2L, ATP1B4, CCDC197, CDC6, CDKN2B, CKLF, CLK3, DDB2, DYNLT1, ELMO3, GATA6, H1-6, JTB, LENG8, LILRA2, MANSC1, METAP2, MFF, NECTIN3, NGEF, NMB, ORMDL3, PIK3CA, PLA2G5, PLP1, SFTPC, SLC67A1, SRD5A2, SRPX2, TLCD4, TLE4, TMEM80, TMPRSS11B, TNNT1, UGT2B17, YIPF3, ZFPL1

Column: NIHMS377161-supplement-3.pdf-476-NEK3
Genes (35): AKNA, ANGPTL5, ARHGEF15, B3GNT4, BRCA1, CALM2, CCL17, CLU, CXXC4, CYP39A1, DCC, DHRS2, DIO1, EBI3, ERRFI1, GEMIN5, GUCA1C, ID3, LCN12, LIF, MAP7, MFRP, MORN2, MYRIP, NCDN, NOAZFP, NUDCD2, PGBD5, PKIG, SCGB3A2, SLC22A2, SLC35A5, VN1R2, ZNF491, ZNF691

Column: NIHMS377161-supplement-3.pdf-477-C20orf24
Genes (37): AFAP1, CD34, DENND4C, DHX9, FHIT, FRZB, GJC1, GTF3C1, HASPIN, IRAK1, ISYNA1, KLHDC2, KPNB1, LEP, MIF4GD, MTA2, NTN1, P2RX6, PKP1, POLR3E, PSKH2, RAB25, RAX, RHOB, SACM1L, SLC22A17, SLCO2A1, SRF, SSPN, SSX1, THBS1, TNFSF18, TOP2B, TRDMT1, TTLL10, TWNK, VPS25

Column: NIHMS377161-supplement-3.pdf-478-KIAA0261
Genes (39): BGN, BRINP3, CD81, CDK2, CEACAM7, CHCHD3, COL2A1, CPT1A, CYP2D7, DHX30, EPB41L4B, FEZF2, FNTB, GPM6A, KNDC1, LACTB2, LDHAL6B, MAP3K14, MAPK8, MORC3, MTR, PDE6C, RASSF2, RDH14, RRAGD, SERPINA12, SLC30A1, SLC34A2, SLC35F6, SMTN, STOML1, TNFRSF11B, TNNT3, TRPV4, TTYH2, TXNL4A, YEATS4, ZNF446, ZNF556

Column: NIHMS377161-supplement-3.pdf-479-RGS10
Genes (36): ACTL8, ACYP1, AKIRIN1, AMTN, BORCS6, BTRC, CAPN6, CDK15, CHMP6, CPA4, DHX57, DNAJB13, DSCAML1, FANCL, GGNBP2, GPR156, GPR75, HEXIM2, HSPA8, IPCEF1, MGMT, NR2E1, PRSS50, RNPEP, RPS6KA3, SARAF, SNAP29, SPTBN4, TBC1D16, TEAD1, TMOD3, TPRG1, UCP3, WDR47, ZFAND5, ZMPSTE24

Column: NIHMS377161-supplement-3.pdf-480-PSMB4
Genes (37): ADAMTS14, ATP5MC3, B3GALT1, CCT4, CD274, CHST3, CHTOP, CXCL9, CYP4A11, DAPK1, DNAAF1, GCDH, GNPDA1, GUCA2B, HAND1, HNF4A, HNRNPH1, HSPA13, INPPL1, IPO8, JADE2, KCNQ1, LAD1, MGMT, MOSPD2, MYADM, MYO1C, OXSR1, PCOLCE2, RAE1, REEP4, SCN5A, SLC66A3, STC2, SYNGR1, TPK1, ZNF213

Column: NIHMS377161-supplement-3.pdf-481-FLJ14166
Genes (39): AHNAK, BNIP2, CDKN2B, CEACAM1, CIC, CMSS1, CRABP1, CRX, CSNK1D, CYP2B6, DACH1, DCPS, DUS4L, ERBB2, EXOC6, GNAZ, GYG1, HPSE, KCNH2, KCNQ1, LAMA2, MAFK, MED4, MID2, NKAIN1, PHKG1, PROS1, PRRT2, PRUNE1, RYR2, SLC15A4, ST8SIA5, STAMBP, SUMO2, SYPL1, TJP1, TRA2A, ZIM2, ZNF132

Column: NIHMS377161-supplement-3.pdf-482-PEG10
Genes (34): ABR, ATP2B4, ATP6V0D1, CCDC183, CNOT3, CYBA, CYP1A1, DHX37, ENPP5, H4C7, HSD17B2, HTR3C, ITGB7, KAT8, KCNAB2, KHDRBS3, MYO10, NCOA6, OAS1, OAZ2, OBSCN, OR7C2, PBOV1, RELT, SEMA3C, SLC25A47, SNRPN, SPAG11B, TAL1, TFPI2, TP73, UBE2E2, VIPAS39, WASF2

Column: NIHMS377161-supplement-3.pdf-483-SETD6
Genes (37): ACKR5, AGFG1, APOL6, ARHGDIB, BEND2, CDH13, COL6A1, CREBZF, FGF4, HDHD5, HPS4, IDH3B, ITGA11, KANSL1, LGALS1, LSS, MECOM, MOCS2, MRPL44, NR2C1, NTHL1, OMA1, OSBPL3, PCLAF, PIK3C3, PKP4, PLEKHG2, PRIM1, PYGO1, RNFT2, RUNX1, S100A7, SELL, SLC4A4, TRERF1, ZMYND15, ZNF623

Column: NIHMS377161-supplement-3.pdf-484-SLC39A12
Genes (38): ACTL7B, ANKRD42, CA2, CIDEA, CPLX2, DMTF1, GGTLC1, GINS2, GPR15, KCNJ14, KLHL21, MORC1, NICN1, OPRD1, OXER1, PARVG, PCDHAC2, PLAA, POPDC2, PRSS50, PSG9, PSMD14, PYHIN1, REEP5, RHAG, RPL17, RPUSD4, SAGE1, SEC24C, SLC43A3, SLC7A7, SPR, SRPRB, TRABD, TRUB2, WNT10A, ZNF367, ZNHIT1

Column: NIHMS377161-supplement-3.pdf-485-GABPA
Genes (37): AHNAK, ANKRD37, ATP10A, ATP6V0B, BRF2, CCDC198, CD74, DNAH10, EDEM3, FABP1, FABP5, FOXQ1, GP9, GPATCH11, HLA-DPB1, HOXC12, IZUMO4, KCNQ1, KLHL5, KTI12, MIEN1, MRPS34, MXRA7, NOC2L, PALM, PSMB6, RFC3, SERPINA10, SLC38A3, SLC67A1, SLIT3, SMARCB1, TCEAL1, TNFRSF8, USP8, VAV3, ZNF561

Column: NIHMS377161-supplement-3.pdf-486-MDS025
Genes (36): ACAD8, ALG13, ANKRD33, ASB2, B3GALT6, BSND, DNAJB11, FCN3, FGF1, GLRA3, HBA1, HCRT, HTATSF1, IPCEF1, KCNH7, KIF24, KLK7, MAGEA10, MARVELD3, MORN2, MYC, MYLK2, NF1, NPPC, PIGQ, PLGRKT, PURA, RANGAP1, RGS3, SH3BGR, SOD1, TMCO4, TPTE2, WDR37, ZDHHC12, ZMYND19

Column: NIHMS377161-supplement-3.pdf-487-RAET1E
Genes (37): ACSL6, ADGRA2, APBB3, APLP1, AVIL, BNC1, CD2BP2, CORO2B, CXXC1, DDO, EIF2B2, FAM181A, GCKR, GRIA3, HS3ST2, IFNA21, IFNAR2, ISG15, KCTD17, LYRM2, MAPK1IP1L, MED22, NUDT6, PBX4, PTMS, RGS13, SDHAF3, SEMG1, SFRP4, SOX11, SPTBN2, TCF7L2, TCN1, TEX101, TMEM25, YY1, ZBTB22

Column: NIHMS377161-supplement-3.pdf-488-ACTA1
Genes (39): ABCC9, ASCL1, BCAS4, BCL9L, BLTP2, CACNA1C, CBLL2, CCP110, CHFR, CLCN5, CLDN6, CPNE9, CYTH2, DLG3, DNM2, F2R, FBXO28, GADD45G, KCNJ9, KIZ, KLRC1, KRT72, MAML1, NGEF, NOTCH1, PGBD1, POU3F4, RCE1, RNF217, SLC44A3, SLC9A2, SPRY4, TCF20, TPR, TTC14, TWIST1, UCN, VAPA, ZSCAN10

Column: NIHMS377161-supplement-3.pdf-489-S100A8
Genes (39): ABCF3, ACAD9, ANKRD20A1, ARMCX4, ATL2, ATP6V0A1, C19orf53, CACNB1, CCDC47, CGN, CLEC9A, CYP2A7, DLX5, FSCB, GPR17, HMGA2, KCNH3, KDELR3, KDM4D, L3MBTL1, LAMTOR5, MT1E, NAE1, NAP1L1, NKX3-2, PANK4, PAQR5, PLK4, RAB32, S1PR3, SECISBP2, SLC27A6, SLC5A12, STT3B, TAS2R9, TREM2, UBE3B, UXT, WIF1

Column: NIHMS377161-supplement-3.pdf-490-TK1
Genes (39): ABCB11, ACACA, ARAP2, ATP10A, CCDC47, CD44, COA4, CYB5R1, DMC1, DOK4, DYNLT3, FSTL1, GFI1, GLT8D1, HAPSTR1, LDOC1, LLGL1, MCHR2, NCOA5, NELL1, NIPSNAP3A, NR3C2, NSL1, NXPH3, PAM, PDCD5, PITPNA, PLEK2, PPP1R14C, R3HDM1, ROBO1, SAFB, TAF12, TAGLN3, TENT4A, TMEM259, TXNDC12, ZKSCAN5, ZNFX1

Column: NIHMS377161-supplement-3.pdf-491-ZNF3
Genes (36): ABCC1, AGTRAP, AMT, AQP1, CCS, CSTL1, DNAJC4, DNM1L, F2, FAM193A, GFRA3, GJC1, GTF3C5, HSPB3, IFI27, KIR3DL2, L2HGDH, LHB, LY86, MCM5, MGAT1, MLF1, MON1A, MSX1, NAA15, OLFML2B, PPP2R5D, RAI2, RFC1, SAMD14, SERPINB9, SLC25A20, SNX9, STAT4, TMED1, ZNF256

Column: NIHMS377161-supplement-3.pdf-492-K6IRS4
Genes (35): ACCS, ATP6V0E1, B4GALNT2, CAT, CCDC38, CDCA5, CILP, CLK1, GCKR, GOLGA4, IFI6, MGME1, MID1, MLN, MTA1, NAV3, NFE2L2, NID1, NPPA, NSMAF, NUP58, PCGF2, PCSK6, PIDD1, PRDM11, RASA2, RCAN1, SLC12A1, SNPH, SYT5, TBX21, TGFBR2, THUMPD2, TMEM268, ZBTB22
